Paper: PMC11858992
Gene lists read by software from the paper's tables and supplementary files (Rummagene). Names were converted to human gene symbols, whatever the organism studied; row order is not kept.

Column: pharmaceutics-17-00258.nxml-Table_3-Target
Genes (5): TNFRSF17, CD33, CD19, TNFRSF8, CD22
